Paper: PMC11585695
Gene lists read by software from the paper's tables and supplementary files (Rummagene). Names were converted to human gene symbols, whatever the organism studied; row order is not kept.

Column: main.nxml-Table_4-Sr_No
Genes (9): C12orf57, C2, C3, C4A, C5, C6, C7, C9, PSMD1
